Source: Rummagene, which extracts columns of genes from supplementary tables. Genes are given as human symbols even where the study used another organism, and not in the table's order.

Genes (59): NLRP3, TGFBR1, TNF, PTGFR, INSR, HPGDS, CASP1, CYP17A1, CXCR3, ABCB1, PTGDR2, SHBG, RHOA, DPP4, ABL1, SHH, NR3C2, PREP, HDAC9, VDR, IL6, CRHR1, PARP1, NR1H2, PTK2B, HIF1A, SRD5A1, KIT, NTRK2, IL1B, CASP3, CDK4, BRD4, XIAP, PPARA, LSS, PPARG, BRAF, PDE5A, AR, PTPN1, KCNE1, GLI1, MAPK3, CYP2C19, CYP19A1, STS, GLI2, MAPK1, NFE2L2, IGF1R, PTGES, PTGDR, HDAC4, PIK3CA, SRD5A2, AKT1, MC4R, STAT3
Column: biology-13-00497.nxml-Table_A1-Gene

Paper: PMC11274231
